Source: Rummagene, which extracts columns of genes from supplementary tables. Genes are given as human symbols even where the study used another organism, and not in the table's order.

Genes (10): CDKN1A, PIK3CG, TP53, BCL2L1, RELA, CDK2, CCND1, HSP90AA1, GSK3B, IL2
Column: CMMM2022-7895246.nxml--Target_name
Caption: binding energy (The smaller the binding energy, the more stable the binding.) (Figure 3(b)) (**Table 3**)  Molecular docking resultsHSP90AA1PIK3CGCDK2GSK3BRELATP53CDKN1ABCL2L1CCND1IL2

Paper: PMC9726254
